Paper: PMC11269910
Source: Rummagene, which extracts columns of genes from supplementary tables. Genes are given as human symbols even where the study used another organism, and not in the table's order.

Column: mmc2.xlsx-Table_S2-Unnamed_4
Genes (96): CNTN6 QKI HEATR3 CDC73 DACT1 ITK MYO1H CALD1 NTRK3 LYSMD4 EBF1 RAB28 GSC FGFRL1 RPS6KA2 TMTC1 TSPAN4 MRPL19 ATP9B GNAO1 SLC5A7 SH3RF3 UBE2E2 ACACA EML1 STAU1 CACNA1C DYRK1A PLEKHA1 LRRC56 CAMTA1 TACC2 OXNAD1 CCDC85C EYS YWHAB TBXT KMT2C EPC2 ADAM11 BCL11B PAX7 TBC1D9 RTCB RNF150 CHL1 UBE2V1 TINAG GCC2 MGAT4D GPC6 CDH18 FNBP1 ECSCR KCNK15 SOX5 DPP6 PABPC1L PDZRN3 DHCR7 ASTN2 SPARC XRCC2 SNX19 KLHL29 CCNK LMBR1 MGAT5B SUPV3L1 NFKB1 TEDC1 SYT10 FOXP1 SCFD2 VMP1 SETD3 FZD7 ATE1 NRXN3 TANC2 HHIPL1 MDGA2 NEO1 FGF12 STK4 TMEM132D JAZF1 ARID1A ANKMY2 CTH DYNLT5 DPYSL4 FGD4 SPO11 KIFAP3 JAKMIP3

Column: mmc2.xlsx-Table_S3-Unnamed_3
Genes (38): STK4 SLC13A3 TOMM34 ARFGEF2 SULF2 SLC2A10 ATP9B ZMYND8 FITM2 ADA STAU1 YWHAB RIMS4 GPLD1 NCOA3 GDAP1L1 ALDH5A1 PABPC1L SLC9A8 B4GALT5 SPATA2 KCNK15 ITCH TP53RK MRS2 TGFBRAP1 JPH2 PREX1 EYA2 OSER1 SRSF6 CCN5 UBE2V1 KCNB1 MAP1LC3A CSE1L KIAA0319 DYNLRB1

Column: mmc2.xlsx-Table_S4-Unnamed_6
Genes (7): MRS2 ASTN1 ATP9B GPLD1 KCNIP4 BRINP1 ALDH5A1

Column: mmc2.xlsx-Table_S5-Unnamed_6
Genes (26): YWHAB KCNK15 SLC13A3 TP53RK SPATA2 STAU1 KCNB1 SULF2 STK4 SRSF6 SLC2A10 ZMYND8 UBE2V1 ADA SLC9A8 B4GALT5 CSE1L ARFGEF2 PREX1 NCOA3 EYA2 DYNLRB1 ITCH PABPC1L MAP1LC3A OSER1
